Paper: PMC8800142 (part 1 of 3)
Gene lists read by software from the paper's tables and supplementary files (Rummagene). Names were converted to human gene symbols, whatever the organism studied; row order is not kept.

Column: mmc4.xlsx-DIA-NN_Model_ADR-Molecules
Genes (199): AASDHPPT, ABCB1, ABHD16A, ABI1, ACAA1, ACADSB, ACAT2, ACOT7, ACP2, ACSS2, ACTN1, ACTR3, ADAT3, ADD1, ADSS2, AGL, AGO1, AGPAT1, AGRN, AHCYL1, AIFM1, AK1, AKAP17A, AKR1A1, ALAS2, ALDH16A1, ALDH18A1, ALDH1B1, ALDH4A1, ALDOA, ALG5, ANAPC4, APAF1, ARAF, ARHGEF1, ARHGEF2, ARHGEF7, ARPC5, ASAH1, ASL, ASNS, ATG3, ATG7, ATIC, ATM, ATP2B1, ATP5F1E, ATP6V1B2, AXIN1, BAG2, BAX, BCAP31, BCAT2, BCL2L1, BIRC2, BLVRA, BMI1, CABIN1, CAD, CALB1, CALR, CAPN2, CBL, CCNA2, CDK11B, CDK5, CERT1, CHAF1A, CHMP2A, CKB, CLTA, CNOT7, COASY, COPE, CPT1A, CREB1, CSK, CSNK1D, CSNK2A1, CSTF2, CUL2, CYCS, DARS2, DBT, DDT, DDX6, DHCR7, DKC1, DLST, DNAJC10, DNMT3B, DPH6, DR1, ECHDC1, EIF2B5, EIF3C, EIF5A, ELP1, ERCC6, EZR, FADD, FAH, FCGR2A, FLT4, FPGS, GALE, GAMT, GCSH, GDPD1, GLB1, GLO1, GLS, GMDS, GNA13, GNAI2, GNG5, GNPDA1, GOT1, GPD1, GSS, GSTO1, GSTP1, GTF2F2, GTF3C1, GYS1, H1-5, HDAC1, HEXA, HLTF, HMGB1, HSD17B4, HSD17B7, HSP90B1, IDH1, IRAK1, IRF3, ISYNA1, ITGAV, KPNA2, LEF1, LIAS, LIG1, MAD2L1, MAPK1, MAPK8, MAT2B, MEF2C, MICAL1, MPST, MTHFD2, MTMR1, MTMR4, NAMPT, NAXE, NPM3, NQO1, NT5C3A, NUB1, OXSM, PABPC4, PAPSS1, PCBD2, PCCA, PCYT1A, PDIA3, PGD, PI4KA, PIK3CG, PINX1, POLR1B, POR, PPIP5K2, PPP1R12A, PPP3CC, PRKAR2B, PSME3, PSPH, PTGES2, PTPN6, PTPRC, PYCR1, QDPR, QRSL1, RBPJ, RELA, RFC2, RPE, SARS2, SDSL, SHMT2, SMS, SRM, TARS2, TIGAR, TIMP1, TXNRD2, UAP1, UBQLN1, UFSP2

Column: mmc4.xlsx-DIA-NN_Model_ADR-Unnamed_5
Genes (172): ACAT2, ACOX1, ACTR3, AGPAT5, AGTRAP, AKAP17A, AKR1A1, ALDH16A1, ALDH18A1, ALDH1B1, ALDH4A1, ALG6, ANAPC5, APAF1, ARAF, ARHGAP35, ARHGEF1, ARHGEF2, ARHGEF7, ARPC5, ASL, ATG3, ATG7, ATIC, ATM, ATP5F1E, ATP5ME, ATP6V1B2, ATP6V1E1, ATRIP, AXIN1, BACH1, BAG4, BAX, BCAT2, BCL2L1, BID, BIRC2, BIRC6, BLVRB, BMI1, CABIN1, CAD, CAPN2, CAPN7, CBL, CCNA2, CDK12, CDK5, CEBPG, CERT1, CHMP4B, CNOT2, COPG1, COPS7A, CPT1A, CREB1, CSK, CSNK1D, CSNK2A1, CSNK2B, CSTF2, CSTF3, DBT, DCXR, DHCR7, DNAJC12, ECE1, EEF1AKMT2, EEF2, EGLN1, EIF1AX, EIF2B5, EIF2S1, EIF3F, ELOC, ENO2, FADD, FARSB, FCGR2A, FER, FLNC, FLT4, GALK1, GALM, GDPD1, GFUS, GLS, GNA13, GNAI2, GNG5, GNPDA1, GSTP1, GTF2H2, GTF3C3, GYS1, H2AX, HDAC1, HK2, HMBS, HOXC9, HSD17B4, HSD17B7, HSP90B1, HSPA2, IDH1, IDH2, IRAK1, IRAK4, IRF3, ISG15, ITGAV, KPNA3, LATS1, LEF1, LIG1, MAP3K20, MAPK1, MAPK8, MDH1, MICAL1, MICAL2, MPST, MSMO1, MTHFR, MTMR4, MTMR9, MVD, NFKBIB, NME3, NNT, NOCT, NT5C3A, NUDT1, OPLAH, PDE12, PDIA3, PDPK1, PGLS, PIK3CG, PIK3R2, PIP4K2C, PLCG1, PLD3, POLE, POLR1D, PPCDC, PPP2CB, PRKAR2B, PSMD4, PSME4, PTPN1, PYCR1, PYGB, QDPR, RAD1, RASSF1, RELA, RFC3, SH3GLB1, SHC1, SHMT2, SMAD4, SOD1, TARS2, TERF2IP, TKT, TXNRD2, TYMS, VANGL1, WEE1, XRCC1

Column: mmc4.xlsx-DIA-NN_Model_ADR-Unnamed_6
Genes (142): ALDH16A1, ALDH18A1, ALDH1B1, ALDH4A1, ANAPC4, ANAPC7, ARHGAP35, ARHGAP4, ARHGEF2, ARHGEF7, ARPC5, ATG2A, ATG7, ATG9A, ATP5ME, ATP5PB, ATP6V1E1, ATP6V1G1, BABAM2, BAIAP2, BAX, BCAT2, BCL2L1, BID, BIRC2, CALB1, CALR, CAP1, CAPN7, CAPNS1, CBL, CBX5, CDK5, CNOT6, COPZ1, CPT1A, CREB1, CSK, CSNK1D, CSNK2A1, CSNK2B, CSTF3, CUL4A, CYCS, DBT, DNAJA2, DNAJC8, DPAGT1, ECE1, EHMT1, EIF1AX, EIF2B5, EIF4A2, ELOC, ELP1, ENO3, EZH2, EZR, FCGR2A, FER, FLNC, FLT4, GALK2, GDPD1, GLS, GNA13, GNAI2, GNG5, GNL3, GPD1, GTF2F2, GYS1, HARS1, HDAC1, HDAC6, HMGB1, HSD17B7, HSP90B1, IDH2, IRAK1, IRAK4, IRF3, ITGAV, JUP, KPNA3, KPNA5, LAMTOR3, LANCL1, LEF1, LLGL1, LMNB1, LSM12, MAPK1, MAPK6, MAPK8, MBOAT2, MEF2C, MICAL2, MNAT1, MSMO1, MTMR9, NFKBIB, NFYA, NLRP2, NME3, NUDT1, NUDT5, PABPC4, PARK7, PDE12, PDIA3, PDK1, PDPK1, PIK3CG, PIK3R2, PLCG1, PLCH1, PML, POLG, POR, PPP2CB, PPP2R2A, PRKAR2B, PRKCI, PRKCQ, PSME3, PTPN6, RAD51, RELA, RFC4, RPE, RRM2B, SDHA, SHC1, SHMT2, SMAD4, SUV39H1, TASOR, TKFC, TSEN2, UAP1, YWHAH

Column: mmc4.xlsx-DIA-NN_Model_ADR-Unnamed_7
Genes (127): ALDH18A1, ALDH1B1, ALDH4A1, ANAPC5, ARAF, ARHGEF1, ARHGEF7, ARPC5, ATG3, ATP5PB, ATP5PF, ATP6V1G1, AXIN1, BAIAP2, BCL2L1, BID, BIRC2, BIRC6, BRK1, CALR, CAPNS1, CBL, CDK5, CLTA, CNOT7, CREB1, CSNK1D, CSNK2B, CSTB, CTSC, CYCS, DAP3, DBF4, DDB1, DGAT1, DNAJA3, DNMT3B, EIF2B5, EIF2S1, EIF4G1, EXOC7, EZH2, EZR, FADD, FCGR2A, FLNC, FLT4, GALM, GALT, GNA13, GNAI2, GNG5, GOSR1, GOT1, GTF2H2, HDAC1, HDAC6, HDAC7, HGS, HIBCH, HLTF, HSP90B1, HSPA2, IARS2, IRAK1, IRAK4, IRF3, ISG15, ITGAV, JUP, KRT1, KRT18, LAMTOR3, LEF1, LIMS1, LMNB1, LMNB2, LSM14B, MAP3K20, MAPK1, MAPK6, MAPK8, MAT2B, MDH1, MED27, MEF2C, MEF2D, MSMO1, NFKBIB, NUDT1, NUDT3, NUDT5, PAK1IP1, PARK7, PDE12, PDIA3, PDK1, PDPK1, PI4KA, PIK3CG, PIK3R2, PLCG1, PLCH1, PLCL1, POLR2B, PPP1R12A, PPP2R2A, PPP2R5D, PPP3CC, PRKAR2B, PRKCI, PRKCQ, PSME3, PSME4, PTK2B, RELA, RFC2, SDHC, SHC1, SLC19A1, SMAD4, TKT, TNPO1, TRAF6, TSEN34, TYMS, XRCC1

Column: mmc4.xlsx-DIA-NN_Model_ADR-Unnamed_8
Genes (121): ALDH1B1, ALDH4A1, ANAPC7, APAF1, ARHGEF2, ARHGEF7, ARPC5, ATG7, ATM, ATP5PF, ATP5PO, BAX, BID, BIRC2, CAPN2, CBL, CCNA2, CDK5, CIAO2A, CLASP2, CNOT9, CREB1, CRTC2, CSK, CSNK1D, CSNK2A1, CTSC, CTSS, CYCS, CYFIP1, DNAJC10, EED, EIF2S1, EIF3C, ELP1, ERCC6, FADD, FCGR2A, FER, FKBP1A, FLT4, GALT, GLS, GMDS, GNA13, GNAI2, GNG5, GTF2H2, GTF2I, H2AX, HDAC1, HDAC6, HDAC7, HLTF, HSP90B1, HSPA2, IQGAP2, IRAK1, IRAK4, ITGAV, LAMTOR3, LARS1, LATS1, LEF1, LIG1, LLGL1, LMNB2, LSM2, MAPK1, MAPK6, MAPK8, MAT2B, MBOAT2, MEF2C, MEF2D, MNAT1, MVD, NFKBIB, NOLC1, NUDT3, NUDT5, PDIA3, PDPK1, PHKA2, PIK3CG, PIK3R2, PIP4K2C, PLCG1, PLCH1, PLCL1, PLD3, POLR2C, PPP1R12A, PPP2CB, PPP2R5D, PPP3CC, PRKAR2B, PRKCI, PRKCQ, PRMT5, PRSS21, PSME4, PTPN1, PTPN6, PXN, RAD1, RAD51, RELA, RFC3, RGS10, SERPINB1, SH2D2A, SHC1, SMAD4, SUCLA2, TBK1, TIMP1, TKT, TRAF6, TUBA1A, VASP

Column: mmc4.xlsx-DIA-NN_Model_ADR-Unnamed_9
Genes (100): ALDH4A1, ARHGEF7, ARPC5, ATG9A, ATM, ATP5PO, AXIN1, BAIAP2, BCL2L1, BIRC2, CAPN2, CAPN7, CIAO2B, COX5B, CREB1, CSNK2A1, CSNK2B, CTSS, CTSZ, CUL2, CYCS, DDX6, DNAJC8, EEF2, EIF3F, EZH2, EZR, FADD, FLT4, GFUS, GNA13, GNAI2, GNG5, GNL3, GPS1, GSTO1, HDAC1, HDAC6, HDAC7, HLTF, HMGB1, HP1BP3, IFT25, IQGAP2, IRAK4, JUP, LEF1, LIMS1, LLGL1, LSM3, MAGI3, MAP1B, MAPK1, MAPK6, MAPK8, MEF2C, MEF2D, MYBBP1A, NARS2, NFKBIB, NUDT5, ORC3, PCCA, PDIA3, PDPK1, PHKG2, PI4KA, PIK3CG, PIK3R2, PIP4K2C, PLCG1, PLCH1, PLCL1, PLD3, POLR2B, POLR2D, PPP1R12A, PPP2CB, PPP2R2A, PPP3CC, PRKAR2B, PRKCI, PRKCQ, PTK2B, PTPN1, PTPN6, QDPR, RASSF1, RELA, RFC2, RFC4, SHC1, SMAD4, SRA1, THOP1, TIMP1, TNIP1, TRAF6, TUBB, WNK1

Column: mmc4.xlsx-DIA-NN_Model_ADR-Unnamed_10
Genes (89): ARPC5, ATP5F1E, BAIAP2, BAX, BIRC6, CAPN2, CAPN7, CAPNS1, CDC42EP1, COX5B, COX6C, CPT1A, CSNK2B, CTSZ, DNAJC10, EIF4A2, ELP1, EPHX1, EXOSC3, FLNC, FLVCR1, GNAI2, GNG5, GOSR1, GSTP1, GTF2H2, GYS1, HDAC1, HDAC6, HDAC7, HGS, HSP90B1, IRAK1, IRF3, LAMP2, LEF1, LSM6, MAPK1, MAPK6, MAPK8, MEF2C, MEF2D, MNAT1, NAMPT, NFKBIB, NQO1, ORC4, OS9, PAK1IP1, PDE12, PDIA3, PDK1, PDPK1, PIK3CG, PIK3R2, PIN1, PLCG1, PLCH1, PLCL1, POLR2C, PPP1R12A, PPP2CB, PPP2R2A, PPP2R5D, PPP3CC, PRKAR2B, PRKCI, PRKCQ, PRMT5, PTK2B, PTPN6, RAD51, RARS1, RBPJ, RELA, RFC3, SERBP1, SH3GL1, SHC1, SIRT3, SMAD4, SOD1, SUV39H1, TAF4, TIMP1, TPP1, TRAF6, TUBB2A, YWHAH

Column: mmc4.xlsx-DIA-NN_Model_ADR-Unnamed_11
Genes (82): ATP5PB, BCL2L1, BRK1, CAPN2, CAPN7, CAPNS1, CCNA2, CDC42EP4, COX6C, COX7A2, DNAJC12, DYNC1I2, EIF4G1, ERP29, EXOSC5, EZR, FADD, GDPD1, GNG5, GSTO1, HBD, HDAC1, HDAC7, HLTF, HSP90B1, HSPA2, IRAK4, ISG15, ITGAV, KMT2A, LIG1, LSM7, MAP1B, MAPK1, MAPK8, MNAT1, MYO6, NFKBIB, PDE12, PDIA3, PDPK1, PIK3CG, PIK3R2, PKN1, PLCG1, PLCH1, PLCL1, POLE, POLR2B, POLR2D, PPP1R12A, PPP2CB, PPP2R2A, PPP2R5D, PPP3CC, PPP4C, PRKAR2B, PRKCI, PRKCQ, PTK2B, PTPN6, PXN, RARS2, RASSF1, RBPJ, RELA, RFC4, RNASEL, SH2D2A, SH3GLB1, SHC1, SLC19A1, SMAD4, SPTB, STAG2, SUV39H1, TAF9B, TRAF6, TUBA1A, UBE2D2, ULK1, ZYX

Column: mmc4.xlsx-DIA-NN_Model_ADR-Unnamed_12
Genes (74): ATP5PF, BID, CAPN7, CAPNS1, CCS, CIT, COX7A2, COX7A2L, CSK, DNAJC8, DYNC1LI1, EED, EIF5, GNA13, GSTO1, GSTP1, HDAC6, IRAK1, IRF3, KEL, KRT1, LEF1, LIMS1, MAP3K20, MAPK1, MAPK8, MEF2C, MNAT1, NME3, NOCT, PDIA3, PDK1, PDPK1, PI4KA, PICALM, PIK3CG, PIK3R2, PIP4K2C, PLCG1, PLCH1, PLCL1, PLD3, PML, POLR2B, POLR2C, PPP1R12A, PPP2CB, PPP2R2A, PPP2R5D, PPP3CC, PPP4C, PRKAR2B, PRKCI, PRKCQ, PTK2B, PTPN1, PTPRC, PXN, RELA, RPS6, SARS2, SCRIB, SH3GLB2, SHC1, SLC19A1, SMAD4, SUV39H1, TBK1, TRAF6, TUBA1A, TUBB, UBE2F, VPS16, WEE1

Column: mmc4.xlsx-DIA-NN_Model_ADR-Unnamed_13
Genes (68): BAX, BIRC2, CAPNS1, CDK5, COX7A2L, COX7C, CYCS, CYFIP1, DYNLL1, ELOC, EZH2, EZR, GNAI2, GSTP1, HDAC7, IRAK1, IRAK4, KRT18, LNPEP, MAPK1, MAPK6, MAPK8, MEF2D, MTF2, NFKBIB, NUBP1, PAXIP1, PDPK1, PI4KA, PIK3CG, PIK3R2, PKN1, PLCG1, PLCH1, PLCL1, PLD3, POLE, POLR2C, POLR2D, PPP1R12A, PPP2CB, PPP2R2A, PPP2R5D, PPP3CC, PRKAR2B, PRKCI, PRKCQ, PTK2B, PTPN1, PTPN6, PTPRC, PXN, RELA, RGS10, SHC1, SMAD4, SMARCA4, SUV39H1, TARS1, TRAF6, TUBB, TUBB2A, UBE2V1, VPS18, VPS25, WEE1, YWHAH, ZEB2

Column: mmc4.xlsx-DIA-NN_Model_ADR-Unnamed_14
Genes (58): CBL, CLTA, COX7C, CPT1A, CYCS, EZR, GNA13, GNG5, GOSR1, HSP90B1, IRF3, ITGAV, MAPK1, MAPK6, MAPK8, NFKBIB, NQO1, PDIA3, PDPK1, PIK3CG, PIK3R2, PLCG1, PLCH1, PLCL1, PML, POLE4, POLR2D, PPP2CB, PPP2R2A, PPP2R5D, PPP3CC, PPP4C, PRKAR2B, PRKCI, PRKCQ, PTK2B, PTPN6, PTPRC, PXN, PYGB, RAD51, RELA, RNASEL, SHC1, SIRT2, SMAD4, SMARCD1, SRA1, SUV39H1, TARS2, TEAD3, TLE3, TRAF6, TUBA1A, TUBB2A, TXNRD2, VPS39, ZYX

Column: mmc4.xlsx-DIA-NN_Model_ADR-Unnamed_15
Genes (53): CDK11B, CPT1A, CREB1, CRTC2, DMAC2L, GNA13, GYS1, HSPA2, LAMP2, LASP1, MAPK1, MAPK8, MEF2C, MICAL1, NFKBIB, PI4KA, PIK3CG, PIK3R2, PIP4K2C, PLCG1, PLCH1, PLCL1, PML, POLR2B, PPIP5K2, PPP1R12A, PPP2CB, PPP2R2A, PPP2R5D, PPP3CC, PPP4C, PRKAR2B, PRKCI, PRKCQ, PTK2B, PTPN1, PTPN6, PTPRC, PTPRF, RAD51, RELA, RRM2B, SHC1, SLC25A10, SMAD4, SUV39H1, TAF4, TRAF6, TUBB, UPRT, VASP, WARS1, YWHAH

Column: mmc4.xlsx-DIA-NN_Model_ADR-Unnamed_16
Genes (56): CDK12, CYCS, GLS, GNAI2, H1-5, IFT25, IQGAP2, MAPK1, MAPK6, MAPK8, MEF2D, MFGE8, MNAT1, NDUFA11, NQO1, PDIA3, PDK1, PIK3R2, PIP4K2C, PLCH1, PLCL1, POLR2C, PPM1A, PPP1R12A, PPP2CB, PPP2R2A, PPP2R5D, PPP3CC, PRDX1, PRKAR2B, PRKCI, PRKCQ, PRPF18, PTK2B, PTPN1, PTPN6, PTPRC, PTPRF, PXN, RELA, RFC2, RGS10, SCO2, SH3GL1, SHC1, SLC25A13, SMAD4, SOD1, TAF9B, TDP1, TPM1, TRAF6, TUBA1A, TUBB2A, YKT6, YWHAH

Column: mmc4.xlsx-DIA-NN_Model_ADR-Unnamed_17
Genes (50): CDK5, DCTN1, DHODH, GNG5, H1-5, LEF1, MAPK1, MAPK8, NDUFA2, NFKBIB, NQO1, PDE12, PDK1, PIK3CG, PKN1, PLCG1, PLCL1, PLD3, POLR2D, PPM1B, PPP1R12A, PPP2CB, PPP2R2A, PPP2R5D, PPP3CC, PRDX5, PRKAR2B, PRKCI, PRPF31, PSMA1, PTK2B, PTPN6, PTPRC, PXN, RAB3A, RELA, RFC3, RGS10, RPL13, SH2D2A, SH3GLB1, SHC1, ST13, STK38, TERF2IP, TPM3, TRAF6, TUBA1A, TUBB, ZYX

Column: mmc4.xlsx-DIA-NN_Model_ADR-Unnamed_18
Genes (45): COXFA4, CYCS, DMAC2L, DYNC1I2, IDH2, MAP3K20, MAPK1, NFKBIB, PDIA3, PIK3CG, PIK3R2, PLCG1, PLCH1, PLD3, PPM1F, PPP1R12A, PPP2R2A, PPP2R5D, PPP3CC, PPP4C, PRKAR2B, PRKCI, PRKCQ, PRPF8, PSMA4, PSME3, PTPN6, PTPRC, PTPRF, PXN, RELA, RFC2, RFC4, RPL14, SH3GLB2, SHC1, TBK1, TIGAR, TPM4, TPP1, TUBA1A, TUBB, TUBB2A, VASP, YWHAH

Column: mmc4.xlsx-DIA-NN_Model_ADR-Unnamed_19
Genes (39): FADD, GLS, MAPK1, MAPK8, NDUFA6, NFKBIB, PDK1, PIK3CG, PIK3R2, PLCG1, PLCL1, PPP1R12A, PPP2CB, PPP2R5D, PRDX1, PRKCI, PRKCQ, PSMA5, PSME4, PTK2B, PTPN1, PTPN6, PTPRC, PTPRF, PXN, RELA, RFC3, RPL17, RPS15A, SHC1, SLC19A1, SMAD4, SMARCA4, STXBP5, TIMP1, TNIP1, TUBB, TUBB2A, YWHAH

Column: mmc4.xlsx-DIA-NN_Model_ADR-Unnamed_20
Genes (36): GNA13, GNG5, MAPK6, MAPK8, NDUFA11, NDUFAB1, PDE12, PIK3CG, PIK3R2, PLCH1, PML, POLR2B, PPP1R12A, PPP2R2A, PPP3CC, PRKAR2B, PRKCI, PRKCQ, PSMA6, PTPN6, PTPRC, RELA, RFC4, RPL18A, RPS20, RPS6, SEPTIN7, SHC1, SMAD4, SMARCA4, TRAF6, TUBB2A, VASP, XRN1, YKT6, YWHAH

Column: mmc4.xlsx-DIA-NN_Model_ADR-Unnamed_21
Genes (33): GNAI2, GOSR1, NAMPT, NDUFA2, NDUFB1, PDIA3, PI4KA, PIK3R2, PLCL1, PLD3, POLR2C, PPP2CB, PPP2R5D, PRKAR2B, PRKCI, PRKCQ, PSMB1, PTPRC, PXN, RELA, RNPC3, RPL19, RPS23, SEPTIN9, SHC1, SLC19A1, SMARCA4, SMARCD1, STMN1, TUBE1, UBE2V1, VASP, YWHAH

Column: mmc4.xlsx-DIA-NN_Model_ADR-Unnamed_22
Genes (31): COXFA4, HDAC1, LAMTOR3, NDUFA11, NDUFB4, PHKA2, PIK3CG, PKN1, POLR2D, PPP2R2A, PPP3CC, PRKAR2B, PRKCI, PRKCQ, PSMB4, PTPRF, RELA, RPL21, RPS6, SHC1, SMARCD1, SNRNP70, SOD1, TBK1, TCEA1, TRAF6, TUBA1A, VPS16, WEE1, YWHAH, ZYX

Column: mmc4.xlsx-DIA-NN_Model_ADR-Unnamed_23
Genes (24): HDAC6, LEF1, NDUFA2, NDUFA6, NDUFB6, PHKG2, PIK3R2, PLCG1, PPP2R5D, PPP3CC, PRKAR2B, PRKCQ, PSMB7, RAB22A, RELA, RPL27A, RPS7, SNRPB, SRA1, STIP1, TRAF6, TUBB, VPS18, XAB2

Column: mmc4.xlsx-DIA-NN_Model_ADR-Unnamed_24
Genes (24): COXFA4, HDAC7, MAPK1, NDUFAB1, NDUFB8, PIP4K2C, PLCG1, PLCH1, PPP3CC, PRKCI, PSMC1, PTK2B, RAB3A, RELA, RPL38, RPS9, SDHA, SHC1, SNRPD1, TAF4, TUBB2A, USP14, VPS39, XRCC1

Column: mmc4.xlsx-DIA-NN_Model_ADR-Unnamed_25
Genes (20): HSPA2, MAPK8, NDUFA6, NDUFAF2, NDUFS5, PKN1, PLCH1, PLCL1, PRKCQ, PSMC4, RELA, RPL7L1, SHC1, SIRT3, SMAD4, SMARCA4, SNRPD2, TNIP1, ULK1, YKT6

Column: mmc4.xlsx-DIA-NN_Model_ADR-Unnamed_26
Genes (15): MAPK1, NDUFAB1, NDUFB1, NFKBIB, PLCL1, PPP1R12A, PPP3CC, PSMD14, RPS15A, SDHA, SMAD4, SMARCD1, SNRPD3, TBK1, TRAF6

Column: mmc4.xlsx-DIA-NN_Model_ADR-Unnamed_27
Genes (17): MAPK8, NDUFAF2, NDUFB4, PIK3CG, PPP1R12A, PRKAR2B, PRKCI, PSMD4, PXN, RPS20, SDHC, SMARCA4, SNRPF, TIMP1, TRAF6, ULK1, VASP

Column: mmc4.xlsx-DIA-NN_Model_ADR-Unnamed_28
Genes (14): NDUFB1, NDUFB6, PDPK1, PIK3R2, PPP3CC, PRKCI, PSMD7, PTK2B, RPS23, SEMA4C, SMARCD1, TRAF6, TXNL4A, UQCRB

Column: mmc4.xlsx-DIA-NN_Model_ADR-Unnamed_29
Genes (12): NDUFB4, NDUFB8, PIK3CG, PRKAR2B, PRKCQ, RELA, RPS6, SHC1, SRA1, SUGT1, TRPM7, UQCRC1

Column: mmc4.xlsx-DIA-NN_Model_ADR-Unnamed_30
Genes (11): NDUFB6, NDUFS5, PIK3R2, PRKCI, RELA, RPS7, SEPTIN7, TAF4, THOP1, TUBA1A, UQCRC2

Column: mmc4.xlsx-DIA-NN_Model_ADR-Unnamed_31
Genes (10): NDUFB8, PARK7, POLR2B, PRKCQ, RPS6, RPS9, SEPTIN9, TAF9B, TRAF6, TUBB

Column: mmc4.xlsx-DIA-NN_Model_ADR-Unnamed_32
Genes (10): NDUFS5, POLR2C, PRDX5, PTK2B, RBPJ, SHC1, STMN1, TRAF6, TUBB2A, UBE2D2

Column: mmc4.xlsx-DIA-NN_Model_ADR-Unnamed_33
Genes (9): NQO1, POLR2D, PTPN1, RELA, SDHA, UBE2F, VASP, WARS1, YWHAH

Column: mmc4.xlsx-DIA-NN_Model_ADR-Unnamed_34
Genes (6): PDK1, PRKCI, PTPN18, SDHC, SHC1, UBE2V1

Column: mmc4.xlsx-DIA-NN_Model_ADR-Unnamed_35
Genes (6): POLR1B, PRKCQ, PTPN6, SMAD4, TXNRD2, UBE3A

Column: mmc4.xlsx-DIA-NN_Model_ADR-Unnamed_36
Genes (6): POLR1D, PSME3, PTPRC, SUV39H1, UBE4A, UQCRB

Column: mmc4.xlsx-DIA-NN_Model_ADR-Unnamed_37
Genes (5): PPIF, PSME4, PTPRF, UCHL3, UQCRC1

Column: mmc4.xlsx-DIA-NN_Model_ADR-Unnamed_38
Genes (5): PXN, RELA, SDHA, UQCRC2, USP11

Column: mmc4.xlsx-DIA-NN_Model_ADR-Unnamed_39
Genes (5): PYGB, RRP9, SHC1, USP14, VDAC1

Column: mmc4.xlsx-EncyclopeDIA_Model_ADR-Molecules
Genes (170): AARSD1, AASDHPPT, ABHD5, ACIN1, ACOT9, ACSS2, ACTN4, ACTR2, ADAR, ADD2, AK4, AKAP1, AKR1A1, AKR1B1, AKR1C3, AKT1S1, ALDH1A1, ALG5, ANAPC5, AP1M1, APRT, AQR, ARHGDIA, ARHGEF1, ARID2, ARNT, ASNS, ASRGL1, ATG7, ATIC, ATP2A2, ATP5ME, ATP5PB, ATP6AP1, AUH, BAG2, BAX, BCAP31, BIRC6, BLVRB, CAD, CALB1, CANX, CAP1, CAPNS1, CARM1, CBX5, CCNB1, CDK2, CDK5, CEBPZ, CERT1, CHAF1A, CKB, COPB2, CPSF1, CRKL, CYP51A1, DDT, DHPS, DHRS11, DLST, DMD, DNAJB4, DNMT1, DOK3, EARS2, EDC3, EHMT1, EIF2B5, EIF4EBP1, ERCC4, EZH2, F5, FADD, FAH, FSCN1, GABPA, GALM, GFUS, GGCT, GLB1, GLRX2, GLS, GMPPA, GNAI2, GNG5, GOT2, GPD2, GRAP2, GSS, GSTM2, GSTO1, GTF3C1, GYS1, H1-2, HDAC7, HMGA1, HMGCL, HMGCS1, HNRNPA1, HPRT1, HSD17B4, HSP90B1, HSPB1, IDE, IDH1, IMPDH2, IPO5, IRAK1, LMNB1, LSM12, MAD2L1, MAP3K7, MAPK14, MNAT1, MPI, MPST, MRI1, MSH2, MTHFD2, MYC, MYL4, NADK2, NANS, NAXE, NFATC2, NFKB1, NFS1, NPM1, NQO1, NT5C2, NUDT1, OAT, PAK2, PAPSS1, PCYOX1, PDE12, PDIA3, PFKM, PFN1, PGK1, PGLS, PGM2, PGM3, PI4KA, PIK3R2, POLE, POLR1B, POR, PPIP5K2, PPP1R12A, PRPS2, PTGES2, PTPMT1, PYCR3, QDPR, RAP2B, RBP5, SEC16A, SHMT1, SMARCAD1, SMS, SORD, STAT5B, SUOX, TALDO1, TK1, TXNRD1, UFSP2

Column: mmc4.xlsx-EncyclopeDIA_Model_ADR-Unnamed_5
Genes (147): ACTR2, AKAP1, AKAP8, AKR1A1, AKR1B1, AKR1C3, AKR7A2, AKT1S1, ALDH1A1, ALDH1A2, AP1M1, AP1S1, ARHGDIA, ARHGEF1, ARNT, ATG7, ATP2A2, ATP2A3, ATP5MG, ATP6AP1, ATP6V1G1, BAIAP2, BAX, BIRC6, CAD, CALB1, CAPNS1, CCNB1, CDK2, CDK5, CEBPZ, CERT1, CKS2, CMPK1, COPE, CPSF2, CRKL, CSTB, CYP51A1, DDB1, DDX5, DHRS11, DNAJC16, DNMT1, DNMT3B, DPAGT1, DPYSL2, EIF2B5, EIF3E, EIF4EBP1, EPRS1, EXOSC2, FADD, FLNC, GNAI2, GNG5, GNL3, GOT2, GPAM, GPD2, GRAP2, GSS, GSTM2, GSTO1, GSTZ1, GYS1, H1-4, HDAC7, HIBADH, HMGCL, HMGCS1, HSD17B4, HSP90B1, HSPA4, HSPA5, HSPB1, IDH1, IDH2, IDH3A, IMPDH2, IRAK1, JUP, KPNA6, L3HYPDH, LBR, LSM4, MAP3K7, MAPK14, MNAT1, MPI, MSH2, MVD, MYBBP1A, MYC, MYL4, MYL6, NFATC2, NFKB1, NNT, NPM3, NT5C2, NT5C3A, NUDT2, OAT, PAK2, PANX1, PCYOX1, PDCD6IP, PDIA3, PDLIM7, PFKM, PFKP, PGM3, PIK3R2, PNPLA4, POLR1E, POLR2D, POR, PPP1R12A, PPP1R14B, PRKCI, PSAP, PTGES2, PTK2, PYCR3, RAC2, RAP2B, RBP5, RDX, ROCK2, RPS6KA1, SH3GLB1, SHMT1, SOD1, STAT2, STAT5B, TALDO1, TERF2, THOP1, TKFC, TRIM24, TSEN34, TXNRD1, TXNRD2, UAP1, UGP2, VPS16

Column: mmc4.xlsx-EncyclopeDIA_Model_ADR-Unnamed_6
Genes (114): AKAP8, ALDH1A1, ALDH1A2, AP1S1, AP3B1, ARHGEF1, ARID2, ARNT, ATP2A2, ATP2A3, ATP5PB, ATP6V1G1, ATP6V1H, BAIAP2, BIRC6, CAPNS1, CCNB1, CCS, CDK2, CDK5, CLASP2, CLPP, CMPK1, DBF4, DHRS11, DHX9, DNAJA2, DNAJB4, DNAJC2, EDC3, EED, EIF2B5, EIF3F, EIF4EBP1, ERCC4, EXOC7, EXOSC3, EZH2, FARS2, FLNC, GFUS, GLS, GNAI2, GNG5, GNL3, GRAP2, GSTM2, GSTZ1, GYS1, HDAC7, HGS, HSF1, HSP90B1, HSPA4, HSPA5, HSPB1, IDH2, IQGAP2, IRAK1, LBR, MAP3K7, MAPK14, MBOAT7, MED23, MSH2, MYC, MYL4, MYL6, NFATC2, NFKB1, NME3, NT5C3A, NUDT5, OPLAH, PAK1IP1, PAK2, PBRM1, PCYOX1, PDE12, PDIA3, PFKP, PGK1, PIK3R2, PML, POLR2D, POLR2L, POR, PPP1R12A, PPP1R14B, PPP1R7, PRKCI, PSAP, PTK2, PTPMT1, PYGB, RAC2, RAN, RAP2B, RBP5, RDH13, ROCK2, RPS6KA1, SAP18, SERPINB9, STAT5B, SUCLA2, SUOX, TASOR, TERF2IP, TLE3, TPP1, TRIM25, TXNRD2, YY1

Column: mmc4.xlsx-EncyclopeDIA_Model_ADR-Unnamed_7
Genes (90): AKR1C3, ALDH1A2, ANAPC5, AP3B1, ATP2A3, ATP5PD, ATP6V1H, BAIAP2, BAX, CANX, CAPNS1, CDC42EP1, CDK2, CDK5, CMPK1, CRKL, DHX9, DNAJA2, DNAJC16, EIF3I, EIF4EBP1, EXOC8, EXOSC5, EZH2, FARSA, FLNC, FLOT1, GNAI2, GNG5, GSTM2, GSTO1, GTF2I, GYS1, HDAC7, HNRNPA1, HSD17B4, HSP90B1, HSPA5, HSPB1, IDE, JUP, KIF11, LANCL1, MAP3K7, MAPK14, MCM3, MICU1, MNAT1, MSH2, MVD, MYC, MYL4, MYL6, NCKAP1, NFATC2, NFKB1, NQO1, PAK2, PCYOX1, PDCD6IP, PDE12, PDIA3, PGAM5, PHF10, PIK3R2, POLR2L, PPP1R12A, PPP1R14B, PPP1R7, PRKCI, PTK2, PTPMT1, QDPR, RAB7A, RAC2, RAP2B, RDH13, RDX, RPS6KA1, SH3GL1, SLC25A5, STAT2, STAT5B, SUCLG1, SUDS3, TAF5, TECR, TNPO1, TWF1, UGP2

Column: mmc4.xlsx-EncyclopeDIA_Model_ADR-Unnamed_8
Genes (75): AKR7A2, ARID2, ATP5PO, CD2AP, CDK2, CIAO2A, CRKL, CYC1, DCTN1, DCTN4, DNAJA3, DNAJC2, DPYSL2, EED, EIF4A3, EIF4EBP1, EXOSC8, EYA3, FADD, FLOT2, GNAI2, GNG5, GSTO1, GSTZ1, GYS1, HNRNPA1, HSF1, HSPA4, IQGAP2, IRAK1, KIF23, LARS1, MAP3K7, MAPK14, MNAT1, MYC, MYL4, MYL6, NFKB1, NME3, NPM1, PAK1IP1, PAK2, PDIA3, PDXK, PHB2, PI4KA, PIK3R2, POLE, POLR2D, POR, PPP1R12A, PPP1R7, PRKCI, PRPF3, PTK2, PYGB, RAC2, RAN, RAP2B, RBP5, ROCK2, RPA2, RPS6KA1, SH3GLB1, SLC25A6, SMARCA4, SMC2, SNW1, SOD1, STAT5B, STRBP, TUBA4A, UBE2G2, VASP

Column: mmc4.xlsx-EncyclopeDIA_Model_ADR-Unnamed_9
Genes (65): CARM1, COX5B, DAB2, DHRS11, DNAJB4, EIF4EBP1, EIF5, FLNC, GABPA, GLS, GNAI2, GNG5, GSTM2, GSTZ1, HBZ, HMGCS1, HSP90B1, HSPA5, IQGAP2, IRAK1, MAP3K7, MAPK14, MARS1, MED23, MYC, MYL4, MYL6, NFATC2, NFKB1, NME3, NUDT5, PAK2, PBRM1, PDE12, PDIA3, PFN1, PIK3R2, PKN1, PML, POLE4, POLR2D, POLR2L, PPP1R12A, PPP1R14B, PRKCI, PRPF4, PTK2, RAB7A, RAC2, RAP2B, RDH13, ROCK2, RPA2, RPS6KA1, SH3GLB2, SMARCC1, SPTA1, STAT2, STAT5B, TERF2, TP53BP1, TUBA4A, TUBB2A, TXNRD1, UBE2V1

Column: mmc4.xlsx-EncyclopeDIA_Model_ADR-Unnamed_10
Genes (59): COX6A1, DNAJC16, EZH2, FKBP1A, GLS, GNAI2, GNG5, GSTO1, HDAC7, HGS, HNRNPA1, HSP90B1, HSPA4, HSPB1, IRAK1, LASP1, MAP3K7, MAPK14, MNAT1, MYL4, MYL6, NFATC2, NFKB1, NFS1, NUDT5, PAK2, PFN1, PHF10, PI4KA, PIK3R2, POLR2D, POLR2L, PPIP5K2, PPP1R12A, PPP1R14B, PPP1R7, PRKCI, PRP4K, PRPF40A, PTK2, QARS1, RAB4A, RAC2, RAP2B, RBP5, ROCK2, RPS6KA1, SAP18, SMARCD1, SPTB, STAT5B, TERF2IP, TRIM28, TUBA4A, TUBB2A, TUBB4B, TXNRD2, UBE2V1, VASP

Column: mmc4.xlsx-EncyclopeDIA_Model_ADR-Unnamed_11
Genes (46): COX6C, GNG5, GOT2, GSTM2, GSTZ1, HDAC7, HSPA5, HSPB1, IFT25, LNPEP, MAP3K7, MAPK14, MNAT1, MYL6, NFATC2, NFKB1, NUBP1, PAK2, PBRM1, PCYOX1, PDIA3, PI4KA, PIK3R2, PKN1, PML, POLR2L, PPP1R12A, PPP1R14B, PPP1R7, PRKCI, PRP4K, PTK2, PTPMT1, RAC2, RAP2B, RNGTT, ROCK2, RPS6KA1, RPTOR, STAT5B, TPP1, TUBA4A, TUBB2A, TUBB4B, VARS2, VASP

Column: mmc4.xlsx-EncyclopeDIA_Model_ADR-Unnamed_12
Genes (42): COX7A2, GSTO1, GYS1, H1-2, HSP90B1, HSPA4, HSPB1, HSPE1, MAP3K7, MAPK14, MYC, MYL4, NCKAP1, NFKB1, PAK2, PDIA3, PEBP1, PFKFB2, PI4KA, PICALM, PIK3R2, PKN1, POLR2D, PPP1R12A, PPP1R14B, PPP1R7, PRKCI, PRP4K, PTK2, RAC2, RAP2B, RNGTT, ROCK2, RPA2, RPS6KA1, SMARCA4, SNCG, STAT5B, TPM3, TUBB2A, TUBB4B, WARS1

Column: mmc4.xlsx-EncyclopeDIA_Model_ADR-Unnamed_13
Genes (37): COX7A2L, GSTZ1, H1-2, H1-4, HSPA5, HSPB1, IFT25, MAPK14, MYL6, NFATC2, NFKB1, PAK2, PBRM1, PDIA3, PFKM, PIK3R2, POLR2L, PPP1R12A, PPP1R7, PRKCI, PTK2, PYCR3, RAC2, RAP2B, RDX, RNGTT, RPS10, SART1, STAT2, STAT5B, SUZ12, TAF5, TCEA1, TUBA4A, TUBB4B, VPS16, YARS1

Column: mmc4.xlsx-EncyclopeDIA_Model_ADR-Unnamed_14
Genes (31): CYC1, H1-4, HSF1, HSPE1, MAP3K7, MYC, NFATC2, NFKB1, NQO1, PAK2, PFKP, PFN1, PHF10, PI4KA, PIK3R2, PRKCI, PTBP1, PTK2, RAB4A, RAC2, RAP2B, RNGTT, ROCK2, RPS15A, RPTOR, SF3B4, STAT2, TUBB2A, UCKL1, XAB2, YY1

Column: mmc4.xlsx-EncyclopeDIA_Model_ADR-Unnamed_15
Genes (29): COXFA4, DHODH, IDH2, MAPK14, MYL4, NFATC2, NFKB1, PAK2, PAN2, PHF10, PIK3R2, POLR2D, PTK2, RAB7A, RAC2, RAP2B, RDX, ROCK2, RPS10, RPS17, RPTOR, SEC16A, SMARCA4, SNRPD1, STAT5B, STMN1, TRIP10, TUBB4B, VASP

Column: mmc4.xlsx-EncyclopeDIA_Model_ADR-Unnamed_16
Genes (24): GLRX2, MYC, MYL6, NDUFA6, NFKB1, NQO1, PDIA3, PIK3R2, PKN1, PML, POLR2D, POLR2L, PPP1R12A, PRKCI, PSMA1, RAC2, RAP2B, ROCK2, RPL10A, RPS15A, RPS4X, SH3GL1, SMARCC1, TUBA4A

Column: mmc4.xlsx-EncyclopeDIA_Model_ADR-Unnamed_17
Genes (23): COXFA4, GPD2, NDUFB1, NFATC2, PDE12, PFN1, PIK3R2, PNPLA4, POLR2L, PPM1F, PPP1R12A, PRKCI, PSMA6, PTK2, RAP2B, RPL13A, RPS17, RPS5, RPS6KA1, SH3GLB1, SMARCA4, SMARCD1, TUBB2A

Column: mmc4.xlsx-EncyclopeDIA_Model_ADR-Unnamed_18
Genes (19): COXFA4, NDUFA6, NDUFB6, NFKB1, PDIA3, PIK3R2, PRKCI, PSMB1, RAB7A, RAC2, RAP2B, ROCK2, RPL14, RPS4X, RPS7, SH3GLB2, SNW1, TCERG1, TUBB4B

Column: mmc4.xlsx-EncyclopeDIA_Model_ADR-Unnamed_19
Genes (17): NDUFA6, NDUFB1, NDUFS4, PDE12, PIK3R2, PITRM1, PSMD13, PTK2, RAP2B, RBP5, RPL15, RPS5, RPS9, RPTOR, SMARCA4, TRPM7, VASP

Column: mmc4.xlsx-EncyclopeDIA_Model_ADR-Unnamed_20
Genes (16): NDUFB1, NDUFB6, NDUFS5, PDIA3, PKN1, PRKCI, PSMD5, RAC2, RDH13, RDX, RPL17, RPS6KA1, RPSA, SMARCA4, SMARCC1, SOD1

Column: mmc4.xlsx-EncyclopeDIA_Model_ADR-Unnamed_21
Genes (15): NDUFB6, NDUFS4, PPP1R12A, PRKCI, PTK2, RDX, ROCK2, RPL26, RPL7A, RPS7, SMARCC1, SMARCD1, THOP1, TXNRD1, UQCRB

Column: mmc4.xlsx-EncyclopeDIA_Model_ADR-Unnamed_22
Genes (14): NDUFS4, NDUFS5, PPP1R14B, PTK2, RAC2, ROCK2, RPL27, RPS9, SMARCA4, SMARCD1, STAT5B, UBE2G2, UQCRC2, USP14
